Paper: PMC10191785
Source: Rummagene, which extracts columns of genes from supplementary tables. Genes are given as human symbols even where the study used another organism, and not in the table's order.

Column: gnl-17-3-360.nxml--Cytokine
Caption: in this part, and the elaborate profile of cytokines and chemokines are shown in **Table 1**  Cytokine and Chemokine Profiles Involved in Intestinal FibrosisIL-1IL-4IL-6IL-10IL-11IL-12IL-13IL-17IL-21IL-22IL-23IL-25IL-33IL-34IL-36TL1AIFN-γTGF-βCXCR4CCL11CXCL8
Genes (13): IL34, CXCR4, IL10, TNFSF15, CCL11, IL6, IL22, IL11, IL17A, IL13, IL1B, IL4, CXCL8
